Source: Rummagene, which extracts columns of genes from supplementary tables. Genes are given as human symbols even where the study used another organism, and not in the table's order.

Genes (49): AGL AHSG ANXA1 APOA1 B2M C3 CALD1 CCDC80 CCN1 CCN2 CCN3 CDCA2 COL14A1 COL1A1 COL5A2 CTSA FBN1 FLNA FN1 GAPDH HP HSPG2 HTRA1 IGFBP7 KNG1 LGALS1 LMNA LTBP2 MMP2 NPM1 PITX3 PKM POSTN PREP PRKAA1 RXFP4 S100A4 SERPINA1 SERPINC1 SERPINE2 SERPINH1 TGFBI THBS2 TMEM192 TPM4 TUBA1C TUBA4A YWHAE YWHAZ
Column: sj-xlsx-4-tej-10.1177_20417314241295332.xlsx-Overview-IDs; sj-xlsx-4-tej-10.1177_20417314241295332.xlsx-Network_Scores_Ranks-IDs; sj-xlsx-4-tej-10.1177_20417314241295332.xlsx-Enrichment_Scores_Ranks-IDs; sj-xlsx-4-tej-10.1177_20417314241295332.xlsx-Accessibility_Scores_Ranks-IDs; sj-xlsx-4-tej-10.1177_20417314241295332.xlsx-Bone_Abundance_Scores_Ranks-IDs; and 2 more

Genes (20): AGL ANXA1 B2M C3 COL1A1 CTSA FN1 GAPDH HSPG2 LGALS1 MMP2 PKM PREP PRKAA1 S100A4 SERPINA1 SERPINC1 TUBA1C TUBA4A YWHAE
Column: sj-xlsx-4-tej-10.1177_20417314241295332.xlsx-Drugs-hasEdgesTo

Genes (99): ABI3BP ACTB ADIPOQ ANXA1 ANXA2 APOA1 APOA4 APP B2M CCDC80 CCN1 CCN2 CD4 CD44 CDH13 CHL1 CLIC1 COL12A1 COL14A1 COL15A1 COL18A1 COL1A1 COL3A1 COL5A1 COL6A1 COL6A2 COL7A1 COL8A1 CSRP1 CXCL8 ELANE EMILIN1 FBLN2 FBN1 FERMT3 FGB FGG FLNA FN1 HAPLN1 HMGB1 HSPB1 HSPG2 IGFBP2 IGFBP7 IL1B IL1RAP ITGA3 ITGA5 ITGAV ITGB5 KNG1 LAMC1 LGALS1 LGALS3 LGALS3BP LIMS1 LOXL2 MFAP4 MFGE8 MMP2 MSN MYL12A NEO1 NID1 NID2 NRP2 PDLIM1 PDLIM5 PLG PNN POSTN PPIA PPP1CA PPP1R12A PRDX2 PTPRA PTPRF PXDN RC3H2 RIPOR2 RPS3 RPSA S100A10 S100A11 S100A9 SERPINE2 SERPINF2 SPOCK1 SPP1 TGFBI TGM2 THBS1 THBS2 THBS4 TPM1 VCL VMP1 VWF
Column: sj-xlsx-5-tej-10.1177_20417314241295332.xlsx-Cell_adhesion-Cumulative_associated_proteins

Genes (92): A2M ABI3BP ACTA2 ADIPOQ AGRN AHSG ANGPTL4 ANXA1 ANXA2 ANXA5 ANXA7 APOA1 APOA4 APOE C1QA CCDC80 CCN1 CCN2 CDH13 COL11A1 COL12A1 COL14A1 COL15A1 COL18A1 COL1A1 COL1A2 COL3A1 COL4A1 COL5A1 COL5A2 COL6A1 COL6A2 COL7A1 COL8A1 CTSB CTSD CTSS DCN EFEMP1 ELANE EMILIN1 FBLN2 FBN1 FGB FGG FMOD FN1 HAPLN1 HSP90B1 HSPG2 HTRA1 IGFBP7 ITIH1 ITIH4 KNG1 LAMC1 LGALS1 LGALS3 LGALS3BP LOXL2 LRRC15 LTBP1 LTBP2 MATN2 MFAP4 MFGE8 MMP2 NID1 NID2 PCOLCE PF4 PKM PLG POSTN PRG3 PXDN S100A10 S100A4 S100A9 SERPINA1 SERPINB6 SERPINC1 SERPINE2 SERPINF2 SERPINH1 TGFBI TGM2 THBS1 THBS2 THBS4 TIMP3 VWF
Column: sj-xlsx-5-tej-10.1177_20417314241295332.xlsx-Collagen-containing_ECM-Cumulative_associated_proteins

Genes (115): AARS1 ACTB ACTR1A AHNAK2 AHSG AK2 AKR1C3 ANXA1 ANXA2 ANXA7 APOL2 ARCN1 ATP5F1A B2M BMP1 CALD1 CAPG CAPNS1 CAPNS2 CCDC80 CCN1 CCN2 CDH13 CLIP1 COL1A1 COL5A1 COL5A2 COL8A1 CRIP1 CRYAB CSRP2 CTSA CTSD CYP1A1 DBI DBN1 EEF1A1 EEF1D FBN1 FGF2 FH FTH1 GAPDH GBE1 GSTK1 H2BC5 HMGA1 HMGA2 HMGB1 HNRNPA3 HNRNPD HP1BP3 HSP90B1 HSPB1 IGFBP7 ITPA LGALS3 LIMA1 LMNA LTBP2 MAP1B MMAB MMP2 MYL12A NPC2 NPM1 P4HA1 PCBP2 PDHB PDLIM1 PDLIM7 PDP1 PHB1 PKM PLG PPP1R12A PRKAR2A PYGB RP9 RPL12 RPL13 RPL14 RPL18 RPL24 RPL27 RPL34 RPL4 RPL5 RPL7A RPL9 RPS3 RPS5 RPS8 RPS9 RPSA S100A4 SEPTIN7 SERPINB6 SERPINE2 SERPINH1 SOFU1 SPTBN1 SQSTM1 TCEA1 TCP1 TFAP2A TGM2 THBS2 TIMP3 TMEM192 TPM1 TRIM68 VCL VMP1 ZNF696
Column: sj-xlsx-7-tej-10.1177_20417314241295332.xlsx-Cells-Gene

Genes (93): ABI3 ABI3BP AGRN ANGPTL4 ANXA5 APP C1R CCDC80 CCN1 CCN2 CD248 CD44 CEMIP CEP57 CFH CLIC1 COL11A1 COL12A1 COL14A1 COL18A1 COL1A1 COL1A2 COL3A1 COL4A1 COL5A2 COL6A1 COL6A2 COL7A1 CRACD CXCL1 CXCL6 DCN EFEMP1 EMILIN1 EXT2 FBN1 FLNA FN1 GAPDH HAPLN1 HSPA1A HSPA1B HSPG2 HTRA1 IGFBP2 IGFBP7 ITGA3 ITGA5 ITGAV ITGB5 KLK2 LAMC1 LDHA LGALS1 LOXL2 LRP1 LRRC15 LTBP1 LTBP2 MAPRE2 MFAP4 MFGE8 MMP2 MSN MVP MYO5C NEO1 NID1 NID2 PAPPA PCOLCE POSTN PRG3 PRKAA1 PTPRF PTX3 PXDN QSOX1 SEMA3C SERPINE2 SFTPC SKIL SPOCK1 ST14 STC2 TFAP2C TGFBI THBS1 THBS2 TUBA1C TUBA4A VASN YWHAZ
Column: sj-xlsx-7-tej-10.1177_20417314241295332.xlsx-EVs-Gene

Genes (8): ANXA1 CD4 FAM24B LGALS1 S100A10 S100A11 SLC8A1 TRPM4
Column: sj-xlsx-7-tej-10.1177_20417314241295332.xlsx-ECM-Gene

Genes (134): ACAA2 ACTA2 ACTG2 ACTR3 ADIPOQ AHSG AKAP12 ALDH2 ANXA1 APOA1 APOA2 APOA4 APOE ARHGDIA ATP5PO BIN2 BTBD1 C1QA C3 C4A C4B C5AR2 CALD1 CCNDBP1 CDK5RAP1 CKB COL14A1 COL15A1 COL1A1 COX4I1 CSRP1 CTSA CTSB CTSS DENND2B DYSF ENO1 ENO3 EVI5L FABP3 FABP5 FBLN2 FBN1 FGB FGG FH FLNC FMOD FN1 GC GDA GNG12 GOT1 GPLD1 GSN HADHA HCLS1 HMGN5 HP HPR HSPA2 HSPG2 HTRA1 ITIH1 ITIH3 KCTD5 KIF1B KNG1 LGALS13 LGALS14 LMNA LRCH3 MARCKS MATN2 MB MDH1 MDH2 MYH7 MYL6 NASP NEB NPM1 NRP2 PDLIM5 PGAM1 PGAM2 PGAM4 PGK1 PHLDB1 PITX3 PLG PNN POSTN PPIA PPIAL4A PPIAL4C PPIAL4D PPIAL4E PPIAL4F PPIAL4G PPM1J PPP1CA PRDX1 PRDX2 RACK1 RC3H2 RIPK3 RIPOR2 S100A4 S100A9 SCPEP1 SERPINA1 SERPINC1 SERPINH1 SGTB SNTB2 SOD1 SPP1 STAT3 TEAD4 TFAP2A TGFBI THBS4 TOE1 TPM3 TPM4 TTK TTR TUBA1C TUBA4A TUBB U2SURP UQCRC1 YWHAE
Column: sj-xlsx-7-tej-10.1177_20417314241295332.xlsx-Bone-Gene

Genes (48): A2M AHSG ALDH1B1 ALDH2 APOA1 B2M C3 C5 C7 C9 CFD CHL1 CPN1 CTRB1 CXCL8 ELANE ESD FCGBP FERMT3 FLNA FNDC1 GDPD1 H4C1 HP IL1B IL1RAP ITIH4 KNG1 LGALS3BP LIMS1 MIS12 PF4 PFN1 PITPNB PITX3 PKM PTPRA RAE1 SERPINA1 SERPINC1 SERPINF2 TAGLN2 TKTL2 TPM4 UBE2U VWF YWHAE YWHAZ
Column: sj-xlsx-7-tej-10.1177_20417314241295332.xlsx-Liquid-Biopsy-Gene

Genes (875): AAMDC AARS1 ABCD1 ABCF2 ABHD11 ABHD14A-ACY1 ABHD14B ABLIM3 ACADSB ACSL1 ACSS1 ACTN1 ACVR1 ADAM9 ADAMTS1 AEBP1 AGTRAP AHNAK AIP AK2 AK3 AK4 AK5 AKAP12 AKAP13 AKR1A1 ALAD ALCAM ALDH16A1 ALDH1A3 ALDH6A1 ALPL AMPD3 ANKMY2 ANKRD50 ANKS1A ANPEP ANXA4 ANXA6 ANXA7 AOX1 APOB APOD APOE APOL2 APOO APP APTX ARFIP1 ARHGAP17 ARHGAP18 ARHGAP35 ARHGEF2 ARID1B ARL6 ARMC1 ARMC10 ARPC3 ARPC5 ARPC5L ARSA ASNS ATAD1 ATAD2B ATOX1 ATP13A3 ATP2B1 ATP5IF1 ATP5ME ATP5MK ATP5PD ATXN2L AZI2 B2M B4GALT1 BAG3 BAIAP2 BCAT1 BCL10 BCLAF1 BDH2 BECN1 BLOC1S1 BPGM BPNT2 BPTF BTF3 BUD31 BYSL BZW2 C18orf32 C1QBP C1orf198 C4A C6orf47 C8orf82 CACYBP CALU CAMK1 CAMSAP1 CAPRIN1 CARD19 CAV1 CCDC92 CCN1 CCND1 CCS CD151 CD248 CD44 CD46 CD47 CD59 CD82 CD99 CDC42EP3 CDC50A CDIPT CDK9 CENPE CEP290 CEP41 CERCAM CFL1 CKAP4 CLN6 CLPP CLPTM1 CLTB CMPK2 CMTM6 CNN2 CNPY3 COA3 COA6 COL1A1 COL1A2 COL3A1 COL4A2 COL5A1 COL5A2 COL6A1 COL6A2 COL6A3 COL8A1 COMMD10 COMMD6 COPB2 COX5B COX6B1 COX6C COX7A1 COX7A2 COX7A2L COX7C COXFA4 CPD CPM CPPED1 CRABP2 CREBBP CRLF3 CRTAP CRYZ CSNK1A1 CST3 CSTB CTBP1 CTHRC1 CTSB CWC15 CXCL12 CYB5A CYB5B CYB5R1 CYB5R2 CYBRD1 CYC1 CYP51A1 CYSTM1 DAAM2 DAB2 DAD1 DAP DBI DCTN3 DDR2 DDX21 DDX24 DDX39A DDX3X DDX5 DDX54 DDX6 DECR1 DGLUCY DHCR24 DHX37 DIAPH2 DIP2C DNAJA1 DNAJB4 DNAJC1 DNAJC7 DNAJC9 DNPH1 DOCK10 DPP7 DPYD DPYSL2 DTNBP1 DUT DYNLL1 DYNLT1 EBP ECHDC1 ECI1 EDC3 EEF1A1 EEF2 EEF2K EFNB1 EGLN1 EHBP1 EIF1AX EIF2A EIF4B ELN ELOVL5 EMILIN1 ENG ENSA EPS8 ERG28 ESYT1 ETFB ETFDH F2 F3 F5 FADS2 FAHD2A FAM107B FAM162A FAR1 FARP1 FARS2 FAS FAT4 FAU FBLN1 FBN1 FBN2 FDFT1 FEN1 FGF2 FIS1 FKBP10 FKBP4 FKBP5 FKBP7 FLNA FLNB FLNC FMNL2 FMNL3 FNBP1 FNTA FST FTSJ1 FUCA2 FUS FXR1 FYTTD1 GABARAP GALE GALNT2 GALNT7 GARS1 GAS6 GBE1 GCDH GCLC GCLM GDAP1 GJA1 GJC1 GLB1 GLMP GLO1 GLT8D1 GLTP GLUL GNA14 GNAI3 GNG12 GNS GOLPH3 GPC1 GPD1L GPD2 GPM6B GPX4 GREM1 GRSF1 GSN GSTK1 GSTO1 GTF2E2 GTPBP4 GUSB GYS1 H1-0 H1-3 H2BC26 H6PD HADHA HADHB HAT1 HAUS8 HDAC2 HDAC7 HDGFL3 HDLBP HERC6 HFE HIBADH HIBCH HINT1 HINT2 HIP1 HIP1R HK2 HMGA2 HMGCS1 HMGN2 HMGN4 HNMT HNRNPA2B1 HNRNPAB HNRNPD HNRNPDL HNRNPH1 HNRNPK HS1BP3 HSD17B10 HSD17B11 HSDL1 HSP90AB1 HSPA13 HSPA2 HSPA8 HSPA9 HSPG2 HSPH1 ICAM1 IDI1 IFI44 IGBP1 IGF2BP2 IGFBP3 IK IKBKG IL17RA IL6ST ILKAP INA IRS2 ISCU ISOC1 ISOC2 IST1 ITCH ITGA11 ITGB5 ITIH4 ITM2B ITM2C ITPRIP ITSN2 JAGN1 JAK1 JCAD JPT2 JUP KCMF1 KCTD12 KCTD9 KDELR1 KHDC4 KHSRP KIAA1191 KIF13B KIF23 KLC4 KPNA2 KRR1 LACTB LAMA4 LAMA5 LAMB1 LAMP1 LAMP2 LAMTOR1 LAMTOR2 LAPTM4A LARP4B LARP6 LASP1 LGALS3 LIMA1 LIN7A LNPEP LNPK LOX LPCAT2 LPP LRP10 LRRC59 LRRC8E LSM14B LTBP1 LTBP2 LYPLA1 LZIC MAGED1 MAGOHB MAN1B1 MAOA MAOB MAP2K3 MAP4 MAP4K5 MAPK7 MARCKS MCM7 MECP2 MED16 MFGE8 MGAT2 MGMT MGST1 MGST3 MICAL2 MIF MIMS2 MIOS MLPH MMAB MME MMP2 MMUT MPG MPHOSPH10 MPST MRI1 MROH1 MRPL46 MRPL49 MRPL53 MRTO4 MSH2 MSH6 MT-CO2 MT-CO3 MTA2 MTARC2 MTFR1L MTHFD1L MTHFD2 MTHFS MTR MTX2 MXRA8 MYDGF MYOF MYOM1 NAA50 NADSYN1 NAPG NAV1 NAV3 NCBP1 NCBP3 NCEH1 NCOA4 NDE1 NDFIP1 NDRG1 NDUFA2 NDUFA5 NDUFA8 NDUFB1 NDUFS4 NDUFS6 NDUFS8 NDUFV2 NDUFV3 NEK7 NEXN NHERF2 NMI NMT2 NNMT NOL7 NOLC1 NOMO2 NOP9 NOSIP NPC2 NPEPL1 NQO1 NRDC NT5C2 NT5DC1 NT5DC3 NUCLEOLIN NUDCD2 NUDT5 NUP37 NUP50 NXN OAT OGDH OSBPL10 OSTC OSTF1 OXR1 P3H1 P3H3 P3H4 P4HA1 P4HA2 PABPC1 PAIP1 PARK7 PATL1 PCBD1 PCDHGA6 PCDHGC3 PCMT1 PCNA PCOLCE PDCD5 PDE4DIP PDE5A PDGFRA PDLIM1 PDLIM4 PDP1 PDPR PDZD11 PDZRN3 PEF1 PES1 PEX11B PEX14 PFDN2 PGK1 PGLS PGM1 PGRMC2 PHGDH PHPT1 PIGG PLA2G4A PLBD2 PLCB4 PLD3 PLGRKT PLIN3 PLOD1 PLPBP PLPP3 PLSCR3 PLSCR4 PLXNA1 PMFBP1 PML PMM1 PNMA2 PNO1 PNPO POLE3 POLR2E POLR2L PPA2 PPIB PPIC PPIG PPIL1 PPM1G PPP4R1 PPT1 PQBP1 PRDX3 PRDX5 PRDX6 PRKAG2 PRPS1 PRRX2 PRSS23 PSAP PSAT1 PSMB2 PSMB8 PSMD14 PSMD8 PSME1 PSME2 PSME4 PTER PTGIS PTPN12 PTPRS PTX3 PXN PYCR2 PYGB QPRT RAB13 RAB18 RAB3A RAB3B RAB3D RAB6A RABEPK RACGAP1 RALGPS2 RANGAP1 RAP1GDS1 RB1 RBBP4 RBBP7 RBBP9 RBM3 RBMS2 RBMX RCN1 RDH13 RECK RFC3 RHOC RMDN1 RND3 RPL11 RPL18A RPL21 RPL24 RPL29 RPL30 RPL32 RPL34 RPL35 RPL35A RPL4 RPL7A RPS14 RPS15 RPS16 RPS17 RPS19 RPS2 RPS20 RPS29 RPS3A RPS4X RPS5 RPS7 RPS8 RPSA RRM1 RRP8 RRP9 RTF2 RTRAF RWDD1 S100A10 S100A11 S100A13 S100A16 S100A8 S1PR3 SAE1 SAMHD1 SAR1B SARS2 SCARB2 SDC2 SDF2 SDF4 SDHB SDHC SDHD SEC14L2 SELENBP1 SELENOF SERF2 SERPINH1 SF3B4 SFXN3 SGSH SH2D4A SH3BGRL SH3D19 SH3PXD2B SH3RF1 SHCBP1 SIAE SIGMAR1 SLC12A6 SLC16A1 SLC1A4 SLC1A5 SLC20A1 SLC25A12 SLC26A11 SLC29A1 SLC38A5 SLC3A2 SLC44A1 SLC4A1AP SLC4A4 SLC4A7 SLC61A1 SLC6A6 SLC7A1 SLK SMAD3 SMARCC1 SMC2 SMC4 SMPD1 SMURF2 SNAP29 SNAPIN SNCA SNRPA SNRPA1 SNRPB2 SNW1 SNX17 SNX9 SOD2 SP100 SPARC SPATS2 SPATS2L SPP2 SPPL2B SPRY2 SPTLC1 SQOR SRI SRP14 SRP19 SRPX SRSF6 SSB SSR3 SSRP1 STAM STAT1 STAT6 STAU2 STEEP1 STOM SUB1 SUCLG2 SUPT16H SYNJ2 SYT11 SYTL2 TAF1C TAGLN2 TAX1BP1 TBCA TBCB TCEA1 TCF25 TF TFG TFRC TGFBR2 TGFBRAP1 THSD4 TIA1 TIMP1 TIMP3 TIPE3 TJP2 TK2 TLR3 TMA7 TMCO1 TMEM11 TMEM14C TMEM167B TMEM179B TMEM201 TMEM231 TMEM263 TMEM59 TMEM63B TMOD3 TMSB4X TMT1A TMX2 TNFAIP2 TOMM7 TOP2B TPCN1 TPD52L2 TPM1 TPMT TPP1 TPST1 TPT1 TRAPPC6B TRIM47 TRIP13 TRMT112 TSC22D4 TSN TSPAN6 TSPO TSSC4 TUBA4A TUBAL3 TUBB3 TUBB8 TXLNA TXN2 TXNDC9 TYMP TYMS UBASH3B UBE2D3 UBE2I UBE2V2 UBL4A UBR7 UFC1 UFM1 UGCG UGDH UGP2 UQCRB UQCRQ USP53 UTP11 UTP4 VCAN VCL VPS25 VPS37A VTA1 VTN VWA5A WARS1 WARS2 WDR11 XPC XPR1 YARS1 YIPF5 YIPF6 YME1L1 YTHDF2 ZC3H15 ZDHHC20 ZFP36L2 ZNF207 ZWILCH ZYX
Column: sj-xlsx-8-tej-10.1177_20417314241295332.xlsx-Original_Study_Data_Gene_Names-In_vitro

Genes (127): ACAT1 ACLY ACTN1 ACTR1A AK1 AK2 AKR1C3 ALDH1B1 ALDH1L2 ALDH4A1 APRT ARCN1 ARPC5 ARSA ASS1 ATP5F1A ATP5F1B ATP5PO C1orf198 CALD1 CAPG CAPZB CAVIN1 CBR3 CCT3 CCT7 CHCHD3 CNN1 CNN2 CNN3 COL1A2 COL5A2 COPG1 CSTB CTHRC1 CYCS DDX1 DSP DYNC1H1 EEF1A1 EEF1D EEF1G EIF6 FBLIM1 FLNA FLNC FTH1 FTL G3BP1 G6PD GANAB GAPDH GARS1 GBE1 GGT7 GSS GSTK1 HEBP2 HNRNPA2B1 HNRNPA3 HNRNPAB HNRNPD HSP90B1 IDH1 IQGAP1 LAMP2 LARS1 LIMA1 LMCD1 MARS1 MDH2 MYH10 MYL6 NPM1 NQO1 P4HA2 PA2G4 PDHB PDLIM1 PDLIM7 PFKP PGAM1 PGM1 PKM PRKAR1A PSMC6 PSMD8 PYGB RACK1 REXO2 RNH1 RPL12 RPL23 RPL5 RPLP2 RPS12 RPS3 RPS5 RPSA RSU1 RTRAF RUVBL1 S100A6 SARNP SRM SSB STRAP TAF15 TAGLN TCP1 TGM2 TKT TMSB10 TPM1 TPT1 TUBB2A TUBB2B TXN UBA1 UBQLN1 UCHL1 USO1 VAT1 VCL XRCC5 YARS1 YWHAG
Column: sj-xlsx-8-tej-10.1177_20417314241295332.xlsx-Original_Study_Data_Gene_Names-In_vitro_1

Genes (66): AARS1 ACTR1A AHNAK2 APOL2 ARCN1 B2M CALD1 CAPG CCDC80 CCN1 CCN2 CDH13 CLIP1 COL5A1 COL8A1 CSRP2 CSTA CTSA CTSD CTSK DBI DBN1 DYNC1LI2 FABP3 FBN1 FGF2 FSTL1 FTH1 GSTK1 H2BC5 HMGA1 HMGA2 HP1BP3 IGFBP7 LGALS3 LTBP2 MAP1B MMAB MMP2 NPC2 P4HA1 PCBP2 PPP1R12A PRKAR2A PSMB9 RAB23 RPL13 RPL14 RPL18 RPL24 RPL27 RPL34 RPL4 RPS3 RPS9 S100A4 SERPINB6 SERPINE2 SPTAN1 SPTBN1 SQSTM1 SULF1 TCEA1 TES THBS2 TIMP3
Column: sj-xlsx-8-tej-10.1177_20417314241295332.xlsx-Original_Study_Data_Gene_Names-In_vitro_2

Genes (276): AAK1 ABCC12 ABHD14B ACADVL ACO2 ACOT13 ADD1 ADH5 AFAP1 AHNAK2 AHSA1 AK1 AKR1A1 AKR1C1 AKR1C3 ALDH3A2 ALYREF ANXA1 ANXA5 ANXA6 ANXA7 AP2B1 AP3M1 APEH APRT ATAD3A ATL3 ATP2B4 ATP5F1A ATP5F1C ATP5F1D ATP5IF1 ATP5ME ATP5MG ATP6V1A BASP1 BCLAF1 BLMH BLVRA BOP1 CAPN1 CAT CAVIN3 CCT2 CCT4 CD44 CD81 CDC73 CDIPT CELF1 CLASP1 CLIC4 CLPTM1 COPZ2 CORO1C CRYBG1 CSTB CTNNB1 CTSA CTSB CTSC CTSD CYB5A CYB5R3 CYFIP1 DCTN1 DDX18 DDX23 DECR1 DHX29 DNAJC10 DNAJC13 DNPEP DPP3 DPYSL2 DPYSL5 EBP EDF1 EEF1A1 EEF1D EEF2 EIF4A3 EIF4G2 EIF5 ELAVL1 EPHX1 ERGIC1 ESYT2 FAH FBL FKBP3 FLII GAR1 GBE1 GEMIN5 GET3 GFPT2 GGT5 GNAI2 GNPNAT1 GRPEL1 GSN H2AC21 H6PD HACL2 HERC4 HEXB HNRNPD HNRNPR HSD17B4 HSDL2 HSPA4 HSPA8 IGF2BP1 IQGAP1 ISY1 JPT1 LAMB2 LAP3 LMNA LNPEP LRPPRC LSM3 LTA4H LXN LYRM7 MAGOHB MAP2K3 MDN1 MRPL1 MTCH2 MTPN MVP MYH9 MYO1C MYO1E NAP1L4 NDUFS8 NEK7 NES NIBAN2 NIPSNAP1 NNT NOP16 NOP2 NOP58 NPM1 NRDC NSF OSBP PACSIN2 PAFAH1B2 PC PCBP2 PCMT1 PDCD11 PDCD6 PDCD6IP PDHB PDLIM5 PDS5B PEA15 PEBP1 PES1 PGRMC1 PLEC PLXNA2 PPIL1 PRDX3 PRDX5 PRKDC PRMT1 PRRC2C PSMB1 PSMB4 PSME1 PSPC1 PTGES PTGES2 PTMS PYGB RAB10 RAB13 RAB14 RAB27B RAB34 RAB3B RAB3GAP2 RAB5B RAC2 RAD23A RALA RBX1 RCN1 RPL10A RPL11 RPL12 RPL13 RPL14 RPL18 RPL18A RPL23 RPL35 RPL38 RPL5 RPL7A RPS10 RPS13 RPS17 RPS18 RPS2 RPS24 RPS3A RPS7 RPS9 RRP12 RSF1 RTN3 S100A13 S100A16 S100A4 SAR1B SCAMP3 SCCPDH SCP2 SEC22B SEPTIN9 SERPINB6 SFXN3 SLC5A3 SLK SMPD4 SNX1 SPR SPTBN1 SQOR SRSF1 STAM2 STAT1 STAT3 STAT6 STOM STRAP STT3A SUPT6H SURF4 TCP1 THRAP3 TIMM44 TLN2 TMEM43 TNS2 TOM1 TOMM40 TOP1 TOR1AIP1 TPD52L2 TRIM28 TUBA4A TUBB8 UAP1 UBE2D3 UBR4 UCHL3 UGDH UROD USP19 USP5 UTRN VASN VCL WDR1 WDR43 XRN1 YWHAB YWHAE
Column: sj-xlsx-8-tej-10.1177_20417314241295332.xlsx-Original_Study_Data_Gene_Names-In_vitro_3

Genes (276): AAMDC ACLY ACSL1 ACSL4 ADA ADGRE5 ADH5 AKAP12 AKR1C2 ALCAM ALDH1B1 ALDH1L1 ALDH1L2 ALDH4A1 ALDOC APPL1 ARHGAP1 ARHGEF2 ARL1 ASS1 ATP2A2 ATP5MG ATP6V0D1 BCAP31 BCAT1 BPGM BRD7 BST1 C9orf50 CACNA2D1 CAT CCN2 CD109 CD248 CD276 CD44 CEMIP CKB CLIC3 CLIP1 CNN2 CNN3 COL11A1 COL12A1 COL1A2 COL3A1 COL4A1 COL4A2 COL5A1 COL5A2 COL8A1 COTL1 CPPED1 CRIP2 CRK CRYAB CSPG4 CSRP2 CTHRC1 CYB5R1 CYGB CYP1B1 DCN DNM1L DPP4 DPYSL3 DSTN DUSP23 EFEMP1 EFEMP2 EFHD1 EHD2 EIF3A EMC1 ENG ENO1 ENPP1 ERAP2 ERLEC1 FAP FASN FAU FBLIM1 FBLN1 FBLN2 FBN1 FERMT2 FGF2 FHL1 FHL3 FKBP11 FLNC FSCN1 FTH1 FTL GBA1 GBE1 GFPT1 GLUL GNB4 GNPNAT1 GPD2 GPNMB GSR GUSB HADH HAPLN1 HIP1 HLA-A HMOX1 HNMT HSPA2 HSPA4L HSPB1 HSPB6 HTRA1 IGF2BP2 IGF2BP3 IGFBP2 IGFBP7 ILK ITGA5 KRT18 KYAT1 LACTB2 LGALS3BP LIMS2 LMCD1 LMNB1 LMOD1 LOX LPP LTBP2 MACROH2A1 MGLL MMP2 MMP9 MOGS MSN MSRB3 MYL1 MYO1C MYO1D MYO1E MYOF NCSTN NDUFA13 NDUFAF2 NEK7 NEXN NIPSNAP1 NLN NNMT NPC2 NPR3 NPTN NQO1 NQO2 NSFL1C OXSR1 PACSIN2 PALLD PARP1 PARVA PBXIP1 PC PCOLCE PDLIM1 PDLIM5 PDLIM7 PDXK PGM1 PGRMC1 PKM PLCD1 PLEKHO2 PLOD2 PLPBP PODN POGLUT3 POSTN PPA1 PPP2R5D PRAF2 PRPSAP2 PSAT1 PTP4A2 PTX3 PURA PXDN PXN PYGB RAB18 RAB2A RASA1 RBMX RCN1 RCN3 RPL10 RPL13 RPL15 RPL18 RPL18A RPL19 RPL24 RPL27 RPL27A RPL28 RPL29 RPL3 RPL31 RPL34 RPL35A RPL36 RPL4 RPL6 RPL7 RPL7A RPL8 RPN1 RPS11 RPS23 RPS24 RPS4X RPS8 RPS9 RRAS2 RRBP1 RSBN1 SAMHD1 SCRN1 SDCBP SEC14L2 SELENBP1 SEMA3C SEPTIN11 SERPINB9 SERPINE2 SH3PXD2B SLC25A11 SLC38A2 SNX9 SQSTM1 SSB STAT1 STX12 STXBP5 SWAP70 TAGLN TCEAL4 TGFB1I1 TGFBI TGM2 THBS2 TIMP1 TIMP3 TMEM119 TMSB4X TNS1 TOMM22 TOR1A TP53I3 TPM3 TPM4 TRIP6 TUBB3 TXNRD1 TYMP UACA UAP1 UGP2 VASN VCL VPS4B WARS1 WDFY1
Column: sj-xlsx-8-tej-10.1177_20417314241295332.xlsx-Original_Study_Data_Gene_Names-In_vitro_4

Genes (184): AAMDC ABRACL ACSL3 ACTB ADGRE5 AKAP17A AKAP3 AKAP8L AKR1C3 ALDH3A1 ANAPC1 ARL6IP1 ARMC10 ATP6V0D1 ATP6V1D BAD BAG1 BCL2L1 BLOC1S2 BNIP1 BPGM C3 CAMK1 CAMSAP2 CCDC88A CDC26 CDC42EP2 CHMP2B CLASP2 CLPB CLUH CNOT1 CNOT3 COA7 COL5A3 COX19 COX6A1 CPD CSE1L CYFIP1 CYP1B1 DCAKD DCP1A DDR2 DGKA DOK1 DTX3L EDC4 EFEMP2 EIF1AX EIPR1 EMC8 EXOC2 FEN1 FIS1 FRMD6 GALK2 GBP2 GDF15 GEMIN6 GNB3 GNL1 GON7 GSDMD GSPT2 GSTM2 GSTT2B GTF2H2C GTF2H2C_2 H1-5 HACD3 HMGB1 HMGB2 HMMR HSPA14 HYPK IFT57 IKBKB IL18R1 INTS13 IRF2BP1 ISYNA1 JUND KIAA1217 KRT1 LAMB1 LAMP1 LHFPL2 LSM4 MANBA MAOA MGST1 MICOS10 MOV10 MRM3 MRPS31 MRPS6 MYH3 MYO5A NBAS NCEH1 NCK2 NCKIPSD NDUFA13 NDUFB1 NECAP1 NFIC NIP7 NUB1 NUDT1 NUDT3 OCRL ODR4 OXR1 PHLPP1 PHYHD1 PIP5K1A PLA2G15 PLCG1 PLSCR4 POTEE PPP1R10 PPTC7 PRAF2 PTGS1 PTPRG PUDP PYCR2 RAB32 RABAC1 RABEP1 RABL6 RANGAP1 RAVER1 RBM26 RBPJ RCC2 RPIA RPP25 RPRD2 RTCA RTTN RWDD4 S100A13 S1PR2 SAFB SBSN SCFD2 SEC14L2 SERPING1 SGCD SH3BP1 SLC35B2 SMAD4 SMIM8 SNX7 SPPL2A SRP19 SRSF3 SUB1 SUPV3L1 TAGLN3 TBCEL TEX264 TGFB1I1 THOC6 THUMPD3 TIMCC TRAP1 TRIM47 TTC38 TXNIP UBE2G2 UBQLN4 UBXN4 VPS13D VPS45 VTI1B WDFY1 WDR74 WDR75 WWTR1 XPO5 XPR1
Column: sj-xlsx-8-tej-10.1177_20417314241295332.xlsx-Original_Study_Data_Gene_Names-In_vitro_5

Genes (263): A2M ABCB5 ACO2 ACTA1 ACTA2 ACTB ACTBL2 ACTC1 ACTG1 ACTG2 ACTN1 ACTN4 ACTR1A ACTR1B ADAM30 AHNAK AIMP1 AK2 ALB ALDOA ANXA1 APOB ARF1 ARF3 ARF5 ATIC ATP5F1A ATP5F1B BASP1 BBS4 C1QBP C2CD4C CALR CALU CANX CAPRIN1 CAPZA1 CAVIN1 CCNB3 CCT8 CDH11 CDK16 CDK17 CDKN2AIP CFL1 CFL2 CKB CLIC4 COL5A2 CS CSE1L CTSD CTTN DAPK1 DBN1 DCTN2 DDX21 DDX3X DDX3Y DELE1 DES DHX9 DPYSL2 DPYSL3 ECT2 EEF1A1 EEF1A2 EEF1D EEF2 EIF3G EIF3I EIF5A ENO1 ESD ETFA FAM117B FH FKBP10 FKBP2 FKBP9 FUBP1 FUS GANAB GAPDH GK2 GLS GOT2 GRIN3B GRSF1 GSTM1 GSTM4 H2AC18 H2AC20 HDGF HDLBP HMGB1 HNRNPA1 HNRNPA3 HNRNPC HNRNPD HNRNPDL HNRNPH1 HSP90AA1 HSP90AB1 HSP90B1 HSPA13 HSPA1A HSPA1B HSPA1L HSPA2 HSPA5 HSPA6 HSPA8 HSPA9 HSPD1 HYOU1 ILF2 INTS8 IPO7 KARS1 KIF11 KRT1 KRT5 KRT6A KRT6B KRT6C KRT8 LDHA LDHB LDHC LMNA LOC102724594 LRPPRC LRRC17 LRRC40 LRRC47 LRRC53 LRRC66 MAPT MCM6 MED16 MOSPD2 MRM3 MTERF1 MTRR MYL12A MYL12B NANOS1 NAP1L1 NCAPD3 NDUFAB1 NEXMIF NLRC5 NLRP13 NPIPB3 NPM1 NUCB1 NUCLEOLIN NXN OAT OMG OXCT1 P4HB PARP1 PARP14 PCNA PDHB PDIA3 PDIA4 PDIA6 PFKP PFN1 PGAM1 PGAM4 PIK3C2G PKM PLOD2 POTEE POTEF POTEI POTEJ PPIA PRDX5 PRDX6 PRKACA PRKCSH PRPH PRSS1 PRSS2 PSIP1 RBM48 RCN3 RNH1 RPL10A RPL18 RPL23A RPL7A RPL8 RPL9 RPLP1 RPLP2 RPS10 RPS13 RPS18 RPS2 RPS21 RPS28 RPS3 RPS8 RPSA RTN4 S100A10 S100A13 SET SETSIP SFN SHMT2 SLC3A2 SLMAP SRSF1 SRSF6 SSBP1 STX7 STYXL1 SYAP1 TCAF1 TCP1 TFG TLE1 TLN1 TMSB10 TTN TUBA1A TUBA1B TUBA1C TUBA3C TUBA3E TUBA4A TUBB TUBB2A TUBB2B TUBB3 TUBB4B TXN2 TXNDC12 U2AF1 UBA1 UBTF UGDH UNC45A UNC45B VCP VIM WASHC5 XRCC5 YWHAB YWHAE YWHAG YWHAH YWHAQ YWHAZ ZBTB17 ZNF385C
Column: sj-xlsx-8-tej-10.1177_20417314241295332.xlsx-Original_Study_Data_Gene_Names-In_vitro_6

Genes (415): A1BG ABCF1 ABHD10 ABR ACAA2 ACAD9 ACO1 ACOT13 ACOX1 ACOX3 ACSBG2 ACSL3 ACSL4 ACTB ACTN2 ADAMTS1 ADAMTSL1 ADGRB3 AFDN AFG2A AFM AFP AK3 AKAP12 AKR1B1 AKR1B15 AKR1C1 ALB ALDH18A1 ALDOB ALG1 AMBP ANGPTL4 ANKRD13D ANKRD31 ANP32A ANXA2 ANXA4 AP2A2 APMAP APOA2 APOC3 APOH APP ARHGEF38 ARID1B ARL1 ARSB ARSG ASPH ASS1 ATP13A1 ATP5MG ATP6V0D1 BAIAP3 BLTP2 BTF3 C1QBP CACNA2D1 CASKIN2 CASP4 CCDC180 CCDC88B CCN1 CD14 CD82 CDC5L CDH13 CEMIP CEP135 CEP192 CFAP74 CHD2 CHST1 CLEC11A CLPTM1 CLU CNIH4 CNN2 CNN3 CNTNAP3B COG4 COL12A1 COL18A1 COL1A1 COL4A1 COL6A1 COL7A1 COPZ2 CPAP CPQ CPXM2 CRABP2 CRELD2 CRK CRYBG3 CSRP1 CSRP2 CXCL1 CXCL12 CXCL5 CXCL6 DCN DDX21 DDX6 DEGS1 DHCR7 DHRS4 DHX15 DLAT DMD DNAJC10 DNM1L DOCK7 DPM1 DPYSL3 ECH1 ECHS1 ECI2 EIF4A3 ERN1 ETFA EXOC6B FAHD1 FBLN1 FDPS FHL1 FKBP5 FTH1 G6PD GALE GCC2 GDF15 GFAP GFPT1 GFPT2 GIMAP7 GK GKAP1 GLRX5 GLUD1 GLUL GMPPA GNA11 GNA12 GNA13 GNA14 GNAT1 GOLT1B GPNMB GSN HACL2 HADHA HAPLN1 HARS2 HDLBP HM13 HNRNPC HNRNPDL HNRNPUL1 HNRNPUL2 HP HPX HSD17B12 HSPA13 HSPA5 HSPA9 HSPB6 HSPD1 HYOU1 IDH2 IDH3A IDH3B IGF2 IGF2BP2 ILF2 INHBA INS IQANK1 ISOC2 ITPR2 KASH5 KGD4 KIF13B KIF1B KIF20A KIF5C KNG1 KRT24 KYNU LAMB1 LAMB2 LANCL1 LGALS3BP LGMN LIMA1 LMAN1 LMNA LONP1 LRG1 LRPAP1 LSAMP LSM14B LTF LZTS2 MAP3K20 MAP3K9 MAP4K4 MAPT MARCKS MARK3 MBNL1 MDH2 MFAP2 MGST1 MICOS13 MIS18BP1 MMAB MMP1 MMP2 MMP3 MMS19 MOGS MORC2 MPDU1 MPST MRPS27 MSMO1 MT1E MTAP MTBP MTERF1 MYBBP1A MYH15 MYH3 MYO15A MYO15B NAA25 NAB1 NAMPT NAV3 NCAPH NDE1 NDUFAF2 NDUFS1 NDUFS3 NDUFV2 NEBL NFRKB NIN NME7 NMT1 NPM1 NR2F2 NSDHL NUP62 NXN OAT OCIAD1 OCRL OPTN ORM1 ORM2 PAFAH1B1 PANX1 PAWR PDHB PDIA4 PDP1 PDXK PEBP1 PGLYRP2 PHB1 PIGT PLAUR PLIN2 PLS1 PLXNB2 PMM2 POLR2A POSTN PPP5C PRCP PRDX3 PRKAR2B PRMT1 PRPF40A PSMA8 PSMD9 PTGIS PTPA PTPN1 PTPRN2 PTRH2 PTTG1IP PTX3 PXK PZP RAB18 RAB44 RAB6A RAD23B RALGAPA1 RANBP6 RAP1GAP RCN1 RDH11 RELN REV3L RGS12 RMP64 ROBO1 RPF2 RPL13 RPL7A RPL8 RPL9 RPS5 RRM2B RSF1 RTCA SAA1 SARM1 SART3 SCN2A SDCBP SDHA SDHB SEC24C SEC61A2 SELENBP1 SEMA3F SERPINB6 SERPINE2 SFI1 SFXN1 SH3BGRL3 SLC16A3 SLC1A5 SLC25A11 SLC25A3 SLC25A4 SLC25A6 SLC30A7 SLC38A2 SOD2 SP140L SPATS2L SPTBN2 SQOR SQSTM1 SRGN SRPX SSBP1 STAT1 STAT3 STEAP2 STK26 STOML2 STXBP5 SUCLA2 SUPV3L1 SYBU SYDE2 SYNM SYNPO2 TAGLN TBC1D30 TCIRG1 TDRD6 TGM2 THY1 TIAL1 TIMM13 TIMM44 TIMM50 TIMP2 TMED10 TMEM131L TMEM165 TMEM214 TMX1 TNFAIP2 TOMM22 TOMM40 TOPAZ1 TOR1AIP1 TPM1 TPM2 TPRKB TRDMT1 TRMT11 TTLL6 TTR TUBA4A TUBAL3 TUBB8 TUFM UBXN4 UGGT2 UGT1A9 UNC13C UTRN VDAC1 VDAC2 VDAC3 VKORC1L1 VPS11 WDFY1 WNT5A ZBTB21 ZNF234 ZNF264 ZNF518A ZYX
Column: sj-xlsx-8-tej-10.1177_20417314241295332.xlsx-Original_Study_Data_Gene_Names-In_vitro_7

Genes (619): A2M AAMDC ABCF1 ACAN ACBD3 ACIN1 ACSL1 ACTA2 ACTB ACTBL2 ADPRS AEBP1 AFP AHSG ALB ALCAM ALDH1L2 ALYREF ANP32A ANP32B ANXA1 ANXA2 ANXA4 ANXA6 ANXA7 AP1G1 AP2A2 AP2M1 AP3B1 AP3D1 APMAP APOA4 APOB APOC3 APOE APOH APP APPL2 ARF5 ARHGAP17 ARL1 ARL6IP4 ARL6IP5 ARMC1 ARSA ASNS ASS1 ATP5F1D ATP5ME AXL BANF1 BCLAF1 BET1L BHMT BRIX1 BTF3 BZW1 C11orf58 C12orf57 C1R C1orf198 C3 C7 C8B C9 CALR CALU CAND1 CAPNS1 CBX1 CBX5 CCDC6 CCDC80 CD81 CDC37 CDK1 CFH CHGA CHMP5 CHTOP CIAO1 CKB CLEC11A CLEC3B CLNS1A CLPP CNN1 CNPY2 CNPY3 CNPY4 COA4 COASY COL11A1 COL12A1 COL16A1 COL4A1 COL7A1 COL8A1 COMMD3 COMMD6 COPS2 COPS5 COPS8 COPZ2 COX4I1 COX5A COX7A2 CPQ CPSF7 CREG1 CSNK2A1 CSNK2B CSPG4 CST3 CSTF2 CTHRC1 CTNNBL1 CTPS1 DCAF8 DCD DCN DCTN5 DDOST DDRGK1 DDT DDX42 DDX46 DENR DIAPH1 DKK3 DNAJA1 DNAJB1 DPY30 DPYD DR1 DRAP1 DRC2 DRG2 DYNC1LI1 DYNLL1 DYNLT1 EEF1A2 EEF1D EEF1G EFTUD2 EHD2 EHD4 EIF2S2 EIF3CL EIF3D EIF3J EIF3M EIF4G1 EIF5 EIF5B ELOF1 EMC10 EMC7 EML3 ENDOD1 ENPP1 EOGT EPHX1 EPN1 ERC1 EXOC6B F10 F2 F5 F9 FADD FAHD1 FAM114A2 FAM120A FAU FBL FBLN1 FBLN5 FECH FIGNL1 FKBP14 FKBP2 FKBP8 FMOD FMR1 FN3KRP FTH1 FTL FTO G3BP2 GAA GALE GALK1 GAMT GAS6 GBA1 GC GCLM GCSH GLIPR2 GLS GLUL GMPPB GNL3 GOLGA3 GOLGB1 GPC1 GREM1 GSK3B GUK1 GYS1 H1-3 H1-5 H2AC6 H2BC11 H2BC12 H2BC18 HAGH HAT1 HBB HDAC1 HDGF HERC4 HEXA HINT2 HMCN1 HMGA1 HMGB1 HMGB2 HMGB3 HNRNPC HNRNPR HNRNPU HNRNPUL2 HP1BP3 HPX HSD17B12 HSP90AA1 HSP90AB1 HSP90B1 HTRA1 HUWE1 IARS1 IDH3G IGF1 IGF2 IGF2BP2 IGFBP1 IGFBP2 IGFBP3 INPPL1 IRGQ ISOC2 ITGA3 ITGBL1 ITIH1 ITIH2 ITIH3 KANK2 KIF20B KLC2 KNG1 KPNA2 KRT1 KRT10 KRT2 KRT33A KRT33B KRT35 KRT36 KRT5 KRT6A KRT7 KRT82 KRT85 KRT9 KRTAP11-1 LAMB2 LARP1 LGALS3BP LIMD2 LIMS2 LIN7C LMOD1 LRRC15 LTBP1 LTBP3 LTF LUC7L2 LYPLA1 MACROH2A1 MAGED2 MAP1B MAP2K1 MAP4K4 MATR3 MAX MCM2 MCM3 MCTS1 METAP2 MFAP2 MGP MICAL1 MMGT1 MMP13 MSRB3 MT2A MYH10 MYH9 MYL6 MYLK MYO1C MYO1D MYO1E MYO6 NAA50 NACA NAP1L1 NDRG1 NDUFS4 NDUFV2 NDUFV3 NEGR1 NEU1 NEXN NFIX NID2 NME1 NMT1 NPC2 NPM1 NPM3 NPR3 NPTN NSUN2 NT5DC2 NUCKS1 NUCLEOLIN NUDCD3 NUP214 NXN OGN OLFML3 OSBP OSBP2 OSGEP P4HB PACSIN2 PALLD PARP4 PARVA PCK2 PCYT1B PDAP1 PDCD4 PDCD5 PDIA4 PEBP1 PHLDB1 PIN4 PIP4K2B PITRM1 PLCD1 PLG PLIN2 PNN POGLUT3 POLR2M POSTN POTEJ PPIB PPIC PPM1B PPM1F PPM1G PPP1R12A PPP1R2 PPT1 PQBP1 PRAF2 PRKAR2A PRKCSH PRPF31 PRPF4 PRPF6 PRPF8 PRRC2C PRUNE2 PSAT1 PSMA3 PSMB10 PSMC1 PSMD14 PTGES3 PTGS1 PTMA PTMS PTPN23 PTX3 PURA PURB PXDN PYCR2 PYGM PZP RAB11FIP5 RAB13 RAB31 RAB3B RAB3GAP1 RAB5A RAB6A RAC2 RAE1 RALB RALY RANBP9 RANGAP1 RBM10 RBMX RBP4 RCC2 REXO2 RHOB RIC8A RILPL1 RNASET2 RNPS1 ROCK1 RPA1 RPA2 RPE RPL10 RPL10A RPL13 RPL13A RPL15 RPL18 RPL18A RPL19 RPL21 RPL22 RPL23 RPL23A RPL24 RPL26 RPL27 RPL27A RPL28 RPL29 RPL3 RPL31 RPL32 RPL34 RPL35 RPL35A RPL36 RPL36AL RPL37 RPL37A RPL38 RPL4 RPL5 RPL6 RPL7 RPL7A RPL8 RPLP0 RPLP1 RPLP2 RPN2 RPS11 RPS13 RPS15 RPS18 RPS23 RPS24 RPS25 RPS27A RPS3A RPS4X RPS6 RPS7 RPS8 RPS9 RRAS2 RRS1 RSL1D1 S100A10 S100A11 S100A6 SAFB SCUBE3 SEC14L2 SERPINA7 SERPINB2 SERPINC1 SERPIND1 SERPINF1 SERPINF2 SET SETD7 SF3A1 SF3A3 SF3B2 SKIC2 SKIC3 SLC12A4 SLK SMC2 SMNDC1 SNRPA SNRPD1 SNRPD2 SNRPD3 SNW1 SNX1 SNX18 SOD2 SORBS3 SPARC SPARCL1 SPCS2 SPECC1L SPOCK1 SPP1 SPP2 SPTBN1 SRGN SRP19 SRP68 SRP72 SRPX SRRT SRSF1 SRSF2 SRSF3 SRSF4 SRSF5 SRSF6 SRSF7 SSB SSBP1 ST13 STAT2 STAT3 STC2 STOM STRN3 STRN4 SUB1 SUN2 SYNCRIP SYNPO2 TACC1 TAX1BP3 TCEAL3 TF TGFB1 THBS1 THBS2 THBS4 THRAP3 THUMPD1 TIMM10 TIMP1 TIPRL TJP2 TLN2 TMEM109 TMPO TNS3 TOM1L2 TOMM34 TP53BP1 TPBG TPM1 TRA2A TRA2B TRAM1 TRAP1 TRIP10 TSC22D1 TSG101 TST TTC9C TUBB TUBB2A TUBB3 TUBB4A TUBB6 U2AF2 UBA52 UBE2O UBE2Z UBE3C UBE4A UBR4 URI1 USO1 VAPA VCAN VDAC3 VNN1 VPS37C VPS51 VTN WASF2 WDR26 XRN2 YAP1 YARS1 YBX1 YIF1B ZC3H15 ZNF326 ZNF428 ZRANB2
Column: sj-xlsx-8-tej-10.1177_20417314241295332.xlsx-Original_Study_Data_Gene_Names-In_vitro_9

Genes (220): ACTB AHNAK AHNAK2 AK2 ALDOA ANPEP ANXA1 ANXA2 ANXA5 ATP1A1 ATP5PF ATP5PO BANF1 CALD1 CAPZA1 CAT CCDC124 CCN1 CCT2 CD44 CD99 CIRBP CKAP4 CLTA CMC2 COX4I1 COX5A COX5B CPNE1 CPSF6 CSTF2 CTTN CUTA DCTN2 DDX21 DLD ECH1 ECHS1 EEF1A1 EEF1G EGFR EIF4A1 EIF4B EIF4G1 ENO1 EPHA2 FLNA FTH1 FYTTD1 GAPDH GNS H1-4 H2AC4 H2AZ2 H2BC15 H2BC18 H2BC5 H3C15 H4C1 HBA1 HLA-A HLA-B HMGB1 HMGN1 HMGN2 HMGN4 HNRNPA0 HNRNPA1 HNRNPA3 HNRNPR HSP90B1 HSPA1A HSPA5 HSPA8 HSPE1 IGF2R ILF3 ITGA3 KGD4 KRT9 KTN1 LGALS1 LGALS3 LIMA1 LRP1 LRRC59 MACROH2A1 MAFF MIF MRPL12 MYL12A MYL6 NDUFB11 NEU1 NUDT21 NUMA1 NUP133 NUTF2 PARP1 PCBP1 PCBP2 PCMT1 PDIA4 PDIA6 PDLIM1 PDLIM7 PFN1 PGRMC1 PGRMC2 PHB1 PHGDH PKM POLR1G PPP1R18 PQBP1 PRKAR2A PSMA5 PTTG1IP RAB5C RAP1A RBM14 RBM3 RBM4 RBMX RFTN1 RHOA RPL12 RPL13 RPL13A RPL14 RPL17 RPL18 RPL19 RPL23A RPL24 RPL27A RPL28 RPL31 RPL32 RPL34 RPL36 RPL37 RPL4 RPL5 RPL6 RPL7 RPL7A RPS11 RPS13 RPS14 RPS19 RPS2 RPS20 RPS21 RPS23 RPS25 RPS28 RPS3A RPS5 RPS8 RPSA RRBP1 S100A11 SART1 SDHAF2 SEC16A SEC22B SELENOF SF1 SGTA SLC1A5 SLC7A5 SLIRP SMNDC1 SND1 SNRNP70 SNX3 SPARC SQSTM1 SRI SRPRB SRRM2 SRSF2 SRSF3 SRSF7 SSBP1 SVIL TAGLN2 TBCA TFAM THRAP3 TIMM9 TKT TLN1 TMEM109 TMOD3 TOMM70 TOP1 TPI1 TPM1 TPM2 TPX2 TRIO TRIP6 TTC1 TUBA1B TUBB TUBB4B UBA52 UHRF1 UQCRH VAT1 VDAC1 VIM XRCC6 YWHAQ YWHAZ ZC3HAV1 ZNF326 ZYX
Column: sj-xlsx-8-tej-10.1177_20417314241295332.xlsx-Original_Study_Data_Gene_Names-In_vitro_10

Genes (172): ABCF3 ACADVL AEBP1 AMPD3 APLP2 APOE B2M B4GALT1 BBS9 BCAP29 BMPR2 C4A CADM1 CALCOCO2 CANT1 CCS CD81 CD82 CDC50A CDCA3 CDCP1 CDH11 CDK9 CHST14 COG3 COL18A1 CS CUX1 DCD DDB2 DDX39A DHX38 DLGAP5 DNAJC2 DOCK1 DPP4 DSG2 DSP DTX3L EGFR EIF2AK2 EMILIN1 EXT2 F11R F2 FDXR FLNA FTL GALNT2 GALNT7 GEMIN4 GLT8D1 GOLGB1 GOSR1 GPC1 GREM1 H1-0 H1-10 H1-2 H1-4 HERC5 HLA-B HMGA1 HMGA2 HMGN2 HS2ST1 ICAM1 IFI35 IFIT1 IFIT2 IFIT3 IFIT5 IFNGR1 IFRD2 IKBKB ITGB3 JAK1 KIAA2013 KPNA6 KRT18 LAMA1 LAMB2 LAMC1 LNPEP LRRC17 LRRFIP1 LUC7L MACROH2A2 MAN1B1 MAN2A1 MCAM MECP2 MGAT1 MGAT2 MGAT5 MMP2 MXRA8 MYCBP2 MYO9B NCAM1 NCSTN NEK7 NES NQO1 NUDT1 NUP155 OAS2 OAT OGFR OSMR PABPC4 PCK2 PDCD4 PIP4P1 PIP5K1C PLAU PLD3 POLR3A POR POTEE PPT1 PTX3 PUM1 QTRT1 RAB27A RAB6B RBM4 RHBDF2 RIGI RIN1 RNF149 RNF20 ROBO1 RPS16 RPS21 RPS28 SAMD9 SCPEP1 SDF4 SERPINC1 SFRP1 SHMT2 SLC20A1 SPOCK1 SPTLC1 STAT2 STOM STX6 STX8 SUCLG2 SURF4 SYTL2 TEP1 TGFBR1 TGFBR2 THBS2 TM9SF2 TM9SF3 TM9SF4 TMEM200A TMEM59 TNFRSF1A TOP1 TPP2 TRAF2 TRAPPC11 TRIM14 TUBA4A UACA UGCG WNT5A ZNF326
Column: sj-xlsx-8-tej-10.1177_20417314241295332.xlsx-Original_Study_Data_Gene_Names-In_vitro_11

Genes (16): C1R CD248 CFH COL1A1 COL4A1 DCN EFEMP1 EMILIN1 HAPLN1 IGFBP2 IGFBP4 ITGBL1 LOXL2 LRP1 THBS1 VASN
Column: sj-xlsx-8-tej-10.1177_20417314241295332.xlsx-Original_Study_Data_Gene_Names-In_vitro_12; sj-xlsx-8-tej-10.1177_20417314241295332.xlsx-Harmonized_Study_Data-In_vitro_12

Paper: PMC11605762 (part 1 of 3)
